Paper: PMC12804774
Source: Rummagene, which extracts columns of genes from supplementary tables. Genes are given as human symbols even where the study used another organism, and not in the table's order.

Column: 41598_2025_31765_MOESM5_ESM.xlsx-Sheet1-Unnamed_1
Genes (98): ABCB1 ACHE ADCY10 ADORA1 ADRA2A ADRA2C AKR1B1 ALDH2 ALOX5 AMY2A ANPEP ASNS ATIC CA1 CA12 CA13 CA2 CA4 CA7 CA9 CAPN1 CARM1 CASP1 CASP3 CASP6 CASP7 CASP8 CD38 CMA1 DHFR DNMT1 DNMT3B DNPH1 DOT1L DRD2 EGFR EGLN1 EHMT1 EHMT2 EIF4E ENPEP ERAP2 EZH1 EZH2 F10 FDFT1 FGF2 FOLH1 FOLR1 FPGS GAA GART HK1 HK2 HPRT1 IDO1 IL2 IMPDH2 INMT ITPR1 KCNA3 KDM4C KDM4D KDM5A KMT2A LAP3 MAG MAPK14 MGAM NEU2 NEU3 NEU4 NMUR2 NOX4 NPC1L1 NQO2 P2RY1 P2RY2 P2RY4 P2RY6 POLA1 POLB POLD1 POLG PRMT1 PTGS2 PTPN22 RPS6KA3 SELP SETDB1 SIGMAR1 SMYD2 SQLE SUV39H1 TNF TYMS XDH YARS1
